Source: Rummagene, which extracts columns of genes from supplementary tables. Genes are given as human symbols even where the study used another organism, and not in the table's order.

Genes (178): OGN, COTL1, S100A8, NACC1, KLC3, AKR1C3, DUSP1, GADD45B, G0S2, TFF3, IER2, COL3A1, PXN, CES1, SPSB4, AZGP1, ILDR1, FGR, IER3, ATF3, COL8A1, ZNF713, SF3A2, LCE1C, ANG, GNG13, ANXA2, VHL, FOSB, SLC25A25, LCE1D, UCN2, RGS3, PDE4C, CYB5R3, LRP3, FANCC, ALPK1, ZNF2, SPRY2, TDRD10, HNF1A, OGFR, FCGR3A, TPSG1, ZFP36, IL6, FBLN1, RPS4Y1, TNMD, SOX17, MYO1C, PALM2AKAP2, S100A9, FGF22, NFIX, R3HDM2, MEF2B, MON1B, TUBB2A, PRAC1, GGT6, SPPL2B, HDAC10, EGR1, HDAC4, FOS, TNK2, CXCL2, JUN, DES, TNXB, ADIPOQ, LOXL2, NR4A1, LCE3E, STMN2, ORAI1, TRIM16, S100P, AKR1C1, SPARC, HTRA1, PTGDS, CD69, FUT6, SAA1, CIDEA, ZKSCAN1, RPS4Y2, ASAH1, SLC35E4, PLPP1, GLB1, ANXA8, PAX4, NR2F1, ANKK1, RGS16, ORC6, PIP5K1C, CA3, HLA-C, CTRB2, RCOR2, IGF2, KLK3, EGFL6, HBG1, VNN2, SNCA, NIBAN2, HLF, UCHL1, ABCC3, SOCS3, LENG8, AGAP3, ZFAT, B2M, PRR11, HSPA8, IGLL1, HOXA3, BTG2, CLMP, NPR3, SLC27A1, NAA38, MYOC, DYNLT2, ANXA1, JCHAIN, CD248, GALNT3, BICRA, MYC, UBOX5, CEND1, BBS5, PF4, ITLN1, PROCR, FBXO17, EXOC3L2, RGS1, MUC2, CASP8, FTH1, PTMS, PPBP, HSD17B1, DCAF10, SYN1, POLR2J2, SPTB, TMSB4X, KRT19, RAX2, NDOR1, JUNB, IQSEC2, ATF7IP2, SCD, ATN1, SLPI, RTN3, CD36, SAA2, FPR1, JAKMIP3, PSPH, CCN1, UBC, TNFRSF25, NKD2, PDZD7, SFRP2
Column: Table_2.xlsx-Sheet4-PFKFB3
Caption: of the fold changes of the genes are presented in Supplementary Data S1 and **S2**  Click here for additional data file

Genes (142): RPS4Y1, SLPI, SNCA, PF4, ABCC3, NR2F1, PTMS, IL6, ORAI1, SF3A2, GADD45B, UCN2, TDRD10, HSD17B1, MYOC, HDAC4, CEND1, SOCS3, HNF1A, SLC27A1, GNG13, IGLL1, SPTB, SPRY2, UBC, RTN3, TFF3, HBG1, IQSEC2, VHL, LCE1C, CD248, TRIM16, R3HDM2, FOSB, ILDR1, LOXL2, HSPA8, AZGP1, FBXO17, CCN1, OGN, UBOX5, SCD, LRP3, IER3, S100P, ALPK1, SAA2, ZFP36, PLPP1, CYB5R3, FTH1, SOX17, ATF3, SYN1, ZNF713, SLC35E4, FOS, KLC3, KLK3, PRR11, ZFAT, ANKK1, PSPH, MYO1C, PDE4C, KRT19, AKR1C1, POLR2J2, RPS4Y2, HDAC10, SAA1, ZKSCAN1, GGT6, DYNLT2, PXN, IER2, EGFL6, PROCR, STMN2, CD36, RGS1, ADIPOQ, HOXA3, BTG2, RCOR2, NFIX, DES, COL8A1, RGS16, CES1, HLF, CXCL2, JUN, MUC2, FANCC, S100A8, FCGR3A, PPBP, UCHL1, TNMD, NR4A1, AGAP3, AKR1C3, MEF2B, FBLN1, GLB1, RGS3, SPARC, MON1B, RAX2, NIBAN2, CASP8, PAX4, JUNB, FUT6, ZNF2, GALNT3, SFRP2, NDOR1, TUBB2A, NKD2, DUSP1, JCHAIN, DCAF10, SLC25A25, ORC6, ITLN1, CD69, PDZD7, EGR1, CIDEA, CLMP, ANG, NAA38, MYC, CA3, ATF7IP2, BBS5, ANXA8, FGF22
Column: Table_2.xlsx-Sheet2-PFKFB3
Caption: of the fold changes of the genes are presented in Supplementary Data S1 and **S2**  Click here for additional data file

Genes (399): SLC30A4, CD247, MAP3K20, MEIS2, SCEL, PAG1, KASH5, CSNK1A1, PREP, ZPBP, CBLB, AVPR1A, BCL7C, MED14, ADAMTS18, GYPA, DNAI3, BBOF1, INTS6, TMEM74, A2M, TDP2, TMEM267, HAPLN4, FAM107B, SAMD1, CDH6, TSPAN9, NPEPL1, TMEFF2, MYO9A, CBX2, CHKA, PREPL, TMEM141, PACC1, NOP9, ZNF726, CYP3A43, IL17RD, GRPEL1, FOS, C8orf48, UBE2Q1, RPA1, ARSF, ZNF12, CFAP92, RBM8A, KMT2E, PEG10, ESYT2, IREB2, SLC36A1, FN1, PFKP, HERC2, TTLL4, ELAVL2, SLC38A1, PRSS38, BAG6, CENPF, RNMT, LIM2, RNF44, SLC15A2, ZBED8L, NUP50, TMEM178B, PSMA1, ERICH1, ZXDC, BLZF1, TRMT2B, NANOS1, SYTL4, TXNDC9, GXYLT2, NETO2, PSMC6, ELAC1, NAA15, SNX20, FBXL3, PIF1, TMEM232, CRYM, ECPAS, DCAF8, KIF13B, CREBRF, DUSP8, MECR, SACS, MPHOSPH8, KCNA2, RCOR2, LMO4, TM4SF5, ZMYM6, TPRKB, CNTRL, MTURN, CLDN1, PPP2R2B, PTPN6, ZNF250, NAT9, RNF175, POU5F1, ZP1, OCA2, MROH2B, DNPEP, TENT2, PABPC1L, CRYGC, RASEF, KIAA1549L, TMEM87A, MEX3A, DEPDC5, CAPRIN1, BBS10, LYVE1, KCNQ2, GPR160, ULK2, DCUN1D3, TRIM66, PRSS58, UNK, PACRGL, SLC25A15, CEP164, SLC39A9, ANAPC7, NCAM2, MRPL43, ZBBX, SYAP1, ANKRD1, CEBPZOS, L3MBTL3, IKZF3, RBM12B, KCTD17, IFITM5, YBX2, SRRM4, PAFAH1B1, BBIP1, ARSJ, TK1, MRPL38, EFCAB7, TEX13A, BRAF, HSH2D, STMN3, BAG1, PTGS1, NFIA, SCCPDH, TRIM11, TOLLIP, IGFBP5, CD44, PUS3, ITGA10, ERRFI1, TMCO2, THTPA, RPL31, PIK3R5, SUZ12, ZNF557, CMKLR2, CR2, MLXIP, GOLGA5, MRPL12, GGN, OLA1, ATP13A3, PYGB, TERF2IP, TPPP2, FCER1G, PARVA, JCAD, FGF12, SART1, ROCK1, PPRC1, CHST10, ZNF174, WDR5, IYD, ADCY6, ARHGEF37, EFCAB6, GPATCH2L, HUNK, GRIP1, SYT6, ANKRD17, PNPLA2, EIF4A2, FSIP2, TNPO1, POLL, MARCKS, EDNRB, TRAPPC3, RABGEF1, CFAP20DC, RGL3, ANKAR, DNAJC24, PLCE1, RNF181, GDAP1, LTA4H, NTF3, CPNE4, CDC42BPA, CTAGE1, APOB, BCOR, SHC1, ITGB8, ATG7, ARNT, ZNF566, SLC25A29, FST, NSD3, COXFA4L3, USP4, POU2F2, SLAMF1, CHD6, PLPPR1, MITD1, ZNF880, SFRP1, CASP9, UBXN2B, ITGA8, KATNA1, SRRT, CIRSR, CHN1, LONP2, EPC2, SLC1A2, RDH10, ITGAM, RC3H2, HSF2BP, RALGPS1, CA10, CBX3, FNDC3B, ELMOD2, SPARC, FXR1, AIPL1, BIRC5, EEIG2, GNG2, SETDB2, MATN3, ZDHHC8, TUT7, PLEKHA6, USP45, AMZ2, ZNF438, SPNS1, ZIC4, NUFIP2, RPUSD3, RNGTT, RHEB, ABHD12, TMC5, NEK4, ADGRB2, ADAM2, RAB3IP, FAM131B, MVK, CSNK1G3, ZNF292, C10orf62, SNX5, SAMD14, GRHL1, CNMD, SERPINB3, ZNF551, SNX27, ZSCAN26, ARMH4, PLXNA3, BCAP29, MEX3B, ZNF384, TP53INP1, ATP8B1, CORO1A, MSRB3, HMOX2, JKAMP, ATP6V0A2, CUL4A, WDFY1, GPM6A, CERS2, ZNF493, TNFAIP6, USP31, SLC5A3, KIAA1210, SOX11, NAALAD2, SWI5, SUGT1, ATAD2, EFHD2, TIA1, DNAJC6, ACAP3, CXCL16, IRF9, CCT2, VDR, FER, TEX9, GPR137, GPCPD1, TPPP3, ATPAF2, PIN1, ADSS2, EPC1, TP53I13, LRRC8C, SLC33A1, HGSNAT, CXorf51A, MLLT3, IFI16, GPATCH2, NT5C3A, XYLT1, DELE1, SMC6, SC5D, LRRTM3, UNC93B1, ANKS1B, ARHGAP24, TBL2, PCCA, MIER2, TOM1L2, RAB3GAP2, TLR10, TSHR, PXDNL, ETV1, TRAPPC10, SMC3, SNRPB, POGK, SLC2A8, HPS4, QTRT2, GFRA2, F11R, PRMT9, SCAF11, PCDH7, RGS12, DNAJC4, ACSBG2, PROSER2, PCGF2, STX3, UCHL5, COMMD9, ARSA, SAV1, ZBTB44, KCNV1
Column: Table_1.xlsx-Sheet2-BEAN1
Caption: pathways. The complete details of the fold changes of the genes are presented in **Supplementary Data S1**  Click here for additional data file

Genes (5): PTPN6, FOS, CD247, SPNS1, PIK3R5
Column: fendo-12-641888.nxml--Gene
Caption: details of the list of pathways for all these five genes are presented in **Table 2**  Selected gene-specific pathwaysSPNS1PTPN6CD247FOSPIK3R5

Paper: PMC8078136
